Paper: PMC5722545
Gene lists read by software from the paper's tables and supplementary files (Rummagene). Names were converted to human gene symbols, whatever the organism studied; row order is not kept.

Column: oncotarget-08-97061-s004.xlsx-Sheet1-Supplementary_Table_4_Differentially_expressed_genes_after_knockdown_of_FOXM1_with_siRNA
Caption: in upregulated STAT1 expression, which is necessary for FAS induced apoptosis [33] (Supplementary Figure **4**)
Genes (134): CDKN2C, DLL1, HDAC6, HHEX, NRAS, CBL, JAK1, RFC4, CDC25A, MLF1, COL4A6, IGF1R, NBN, CDK2, CASP3, HMGA1, CCNA1, PIK3R3, FANCA, CCNA2, RAD21, HDAC2, EYA1, MYD88, FUT8, TNFSF10, RPS6KA5, PAK3, RAC3, PML, MET, ITGA6, GTF2H3, HSP90B1, SMAD9, SYK, ERCC6, PIK3R1, WEE1, CCNB1, FANCE, PROM1, BMP2, SOCS1, AKT3, RXRG, CDC6, BDNF, B2M, CCNO, GATA2, CDKN1C, PTEN, PPP3CC, TNFAIP3, MYB, FGF9, HDAC10, FANCF, BAP1, PKMYT1, WNT5A, H2AX, MECOM, LEF1, HOXA10, SKP2, GADD45A, CACNA2D2, PLCB4, GNA11, BMP7, CCNE1, PRKAR2B, CREB5, ABL1, CHUK, COL2A1, LAMA3, RPS6KA6, JAK2, IL23A, NFKBIA, HRAS, MAP3K1, PAX5, EFNA1, STMN1, APH1B, GNAQ, ITGB8, NUMBL, CHEK1, HHIP, SMAD4, SOX9, PLA2G3, EIF4EBP1, CUL1, STAT1, CCND1, PPP2CB, SETD2, BCL2, TGFBR2, CASP7, NSD3, MCM4, PTTG2, NTHL1, WNT10B, JUN, WNT16, GADD45B, PDGFD, TSPAN7, CDC14B, IDH2, MAP3K12, TNF, FANCL, HSPB1, HSPA1A, TSHR, RASA4, DUSP2, MTOR, PPP3CB, CAPN2, STAT3, DUSP4, BRAF, TRAF7, PRKAR2A
